Paper: PMC3707785
Source: Rummagene, which extracts columns of genes from supplementary tables. Genes are given as human symbols even where the study used another organism, and not in the table's order.

Column: 1743-422X-10-221.nxml--Unnamed_1
Caption: Cytokine levels in the mice were also examined from days 5–**1**  Cytokine response to TCRV infectionCytokineIL-4IL-6IL-10IL-17MCP-1TNF-αMIP-1αGM-CSFRANTESIL-1αIL-1βIL-2IL-3IL-5IL-12
Genes (9): CCL2, CCL5, IL10, IL17A, IL2, IL3, IL4, IL5, IL6
